Paper: PMC11099128
Gene lists read by software from the paper's tables and supplementary files (Rummagene). Names were converted to human gene symbols, whatever the organism studied; row order is not kept.

Column: 43856_2024_517_MOESM1_ESM.pdf-0-Unnamed_0; 43856_2024_517_MOESM1_ESM.pdf-1-Target; 43856_2024_517_MOESM4_ESM.pdf-4-Target; 43856_2024_517_MOESM4_ESM.pdf-5-Target
Genes (10): C2CD4D, ZIC1, SST, ACTB, GHSR, GALR1, MAL, PRDM14, CDO1, NRN1
